Source: Rummagene, which extracts columns of genes from supplementary tables. Genes are given as human symbols even where the study used another organism, and not in the table's order.

Genes (214): ABAT, ABCA1, ABI3BP, ACSL1, ADAM28, ADGRB1, ADGRE2, ADM, ALOX5, ALOX5AP, ANXA1, ARHGDIB, ASTN1, ATCAY, ATF3, BCAN, BHLHE40, BHLHE41, C1QA, C1QB, C1QC, C1QL1, C1orf162, C3, C5AR1, CACNG4, CAMK2N1, CARD16, CASK, CAST, CAV1, CCL2, CCN1, CD163, CD44, CD53, CD68, CD74, CENPF, CFI, CHD7, CHI3L1, CLIC1, CLIP2, CNOT2, CPSF6, CPXM1, CRMP1, CSF1R, CSPG5, CTSB, CXCL16, CXCL8, CXCR4, CYBB, DENND3, DNAJB1, DPP6, DPYD, DSCAM, DUSP1, EFEMP1, EGR1, ELAVL3, ELL2, EPN2, F13A1, FAM181B, FBXO32, FCER1G, FCGBP, FCGR2A, FCGR2C, FCGR3A, FOS, FOSB, FOSL2, GADD45B, GBP1, GBP2, GEM, GIMAP4, GLIPR1, GPR183, GPX3, GRIK2, GRIK3, H1-2, H1-4, H2AC8, H3C2, H4C5, HAMP, HCLS1, HIP1, HK2, HLA-DMA, HLA-DPA1, HLA-DPB1, HLA-DRA, HMGB3, HMGCR, HMGN2, HSPB6, IBSP, IFI16, IFI30, IGSF9B, IL17D, IL17RA, IL1B, ILDR2, INAFM2, INKA2, IQGAP1, JUNB, KCND2, KIF1B, LAIR1, LAPTM5, LCP2, LGALS9, LMNB1, LRP6, LSAMP, MAP2, MCL1, MCM7, MEX3A, MGST1, MKI67, MMP16, MS4A7, MSI2, MSR1, MT1G, MT1H, MT2A, MTCL2, MUC1, MYT1, NAMPT, NAV1, NCAM1, NCAN, NCKAP1L, NFIB, NFKBIZ, NLGN2, NLGN3, NPC2, NUPR1, ODC1, OLIG1, OLIG2, OLR1, PABPC1L2A, PALLD, PCBP4, PHLPP1, PLP2, PLTP, PLXDC2, PSIP1, PTN, PTPRC, PTPRS, PVRIG, RERE, RGS1, RGS2, S100A11, S100A9, SAT1, SCN3A, SEPTIN3, SERPINA3, SERPING1, SLC11A1, SLC25A37, SLC2A3, SLC2A5, SLCO2B1, SLIT1, SOD2, SOX21, SOX4, SOX6, SOX8, SPOCD1, SRGN, SRPX2, STAB1, STMN1, STOM, SYTL2, TCEA2, TCIM, TGFBR2, THBS1, THEMIS2, TNFAIP3, TNFSF14, TNR, TOP2B, TREM1, TRO, TYROBP, VSIG4, WASHC1, YBX1, ZFP36, ZFP36L1, ZNF704
Column: MOL2-14-159-s015.xlsx-RSK1hi_vs_RSK1lo-mRNA
Caption: the RSK1hi and RSK1lo groups were identified using the limma package in r (Table **S3**)  Table S3. DEGs between RSK1hi and RSK1lo GBMs (excel file)  Click here for additional data file

Genes (180): ABCA1, ABI3BP, ADAM28, ADGRB1, ADGRE2, ADM, ALOX5AP, ANXA1, ARHGDIB, ATCAY, ATF3, BCAN, BHLHE40, BHLHE41, C1QB, C1QC, C1QL1, C3, C5AR1, CACNG4, CAMK2N1, CARD16, CASK, CAST, CCL2, CCN1, CD163, CD44, CD53, CD68, CD74, CENPF, CFI, CHD7, CHI3L1, CLIC1, CLIP2, CNOT2, CTSB, CXCL8, CXCR4, CYBB, DPYD, DSCAM, DUSP1, EFEMP1, EGR1, ELAVL3, ELL2, EPN2, F13A1, FAM181B, FBXO32, FCER1G, FCGBP, FCGR2A, FCGR2C, FCGR3A, FOS, FOSB, FOSL2, GADD45B, GBP1, GBP2, GIMAP4, GLIPR1, GPR183, GPX3, GRIK2, GRIK3, H1-2, H1-4, H2AC8, H3C2, H4C5, HAMP, HIP1, HK2, HLA-DPA1, HLA-DRA, HMGB3, HMGCR, HMGN2, HSPB6, IBSP, IFI16, IFI30, IGSF9B, IL17D, IL17RA, IL1B, INAFM2, INKA2, IQGAP1, JUNB, KCND2, LAIR1, LAPTM5, LCP2, LMNB1, LRP6, LSAMP, MAP2, MCL1, MGST1, MMP16, MS4A7, MSI2, MSR1, MT1G, MT1H, MT2A, MTCL2, MUC1, MYT1, NAMPT, NCAM1, NCAN, NCKAP1L, NFIB, NFKBIZ, NLGN2, NLGN3, NPC2, NUPR1, ODC1, OLIG1, OLIG2, OLR1, PABPC1L2A, PALLD, PLP2, PLTP, PSIP1, PTN, PTPRS, PVRIG, RERE, RGS1, RGS2, S100A11, S100A9, SAT1, SCN3A, SEPTIN3, SERPINA3, SERPING1, SLC11A1, SLC2A3, SLC2A5, SLCO2B1, SOD2, SOX21, SOX4, SOX6, SOX8, SPOCD1, SRGN, SRPX2, STAB1, STMN1, STOM, SYTL2, TCEA2, TCIM, TGFBR2, THBS1, THEMIS2, TNFAIP3, TNFSF14, TNR, TOP2B, TREM1, TYROBP, VSIG4, WASHC1, YBX1, ZFP36, ZFP36L1, ZNF704
Column: MOL2-14-159-s015.xlsx-Second_Round_-_Signature-mRNA
Caption: the RSK1hi and RSK1lo groups were identified using the limma package in r (Table **S3**)  Table S3. DEGs between RSK1hi and RSK1lo GBMs (excel file)  Click here for additional data file

Paper: PMC6944115
